Gene lists read by software from the paper's tables and supplementary files (Rummagene). Names were converted to human gene symbols, whatever the organism studied; row order is not kept.

Genes (6): GP2, GP9, GP5, CD36, GP6, GTPBP1
Column: bmjopen-2015-010951.nxml--Participant_number
Caption: Asian, two as South Asian-British, two white, one black British and one Chinese (see **table 1**)  General practitioner (GP) participant demographicsGP1GP2GP3GP4GP5GP6GP7GP8GP9

Paper: PMC4947777
